Paper: PMC13761563
Source: Rummagene, which extracts columns of genes from supplementary tables. Genes are given as human symbols even where the study used another organism, and not in the table's order.

Column: v1.xml-Table_2-Studied_Gene_Location; v1.xml-Table_3-Studied_Gene
Genes (6): SLC19A2 SLC44A4 SLC35F3 SLC19A3 TPK1 SLC25A19
